Source: Rummagene, which extracts columns of genes from supplementary tables. Genes are given as human symbols even where the study used another organism, and not in the table's order.

Genes (6): MMP9, IBSP, GAPDH, RUNX2, SMPD3, CTSK
Column: v1.xml-Table_1-Gene

Paper: PMC8855887
